Paper: PMC2873801
Gene lists read by software from the paper's tables and supplementary files (Rummagene). Names were converted to human gene symbols, whatever the organism studied; row order is not kept.

Column: gm144-S2.XLS-Sheet1-GENE_SYMBOL
Caption: obtained by our laboratory using the same samples. However, because the discordant twin study [**2**]  Additional file 2List of 3,905 differentially expressed genes between discordant twins and between sib pairs after meta-analysis of combined gene expression data. Differential expression is expressed as log2 ratio of expression between the autistic individual and his undiagnosed or unaffected twin/sibling  Click here for file
Genes (1778): PAIP2, STX3, CCDC110, LRP5, MBTPS2, GPRASP3, NCBP1, PDE4DIP, GCNA, DOK1, ADCY9, TPMT, COL5A1, SPON1, WDR74, ASB7, OSBPL10, PRDX5, RRP15, STK24, NR6A1, TRNAU1AP, DEPDC1B, SLFN5, SAMM50, ZNF558, EMX1, ARG2, ZNF501, ARL6, VARS2, GAA, ATP5PD, ABR, NAV2, ZNF708, MAGI1, PPP2R2A, WIPF1, RO60, MAP7D1, DCLK1, SCFD1, RUFY3, ODF1, SHOC2, COL4A5, SLC10A5, NFKB1, OSBPL3, TCF7L2, KATNAL1, STXBP1, SLC41A1, WAS, ARPC5, MUC1, MYL1, GPR108, IAH1, SENP6, ZNF680, TXNL4B, TMEM205, KBTBD7, ING1, GIMAP6, APOC1, CCDC7, DBNDD1, COX18, GATAD1, ENY2, RAB3GAP1, JAZF1, HSD17B1, SSX2IP, SMAD7, AGPAT3, ZMYM4, FAR2, BCLAF1, CYLD, NIPA1, TXNDC16, TFR2, BCAS1, USP37, UBLCP1, ZBTB22, ACAD9, B3GALT2, MED12L, NKAIN1, GABRB3, NRXN1, C1QTNF7, SRSF8, BCKDHB, SRSF3, RAPGEF2, TSPAN9, CKS1B, BMP2K, MINPP1, PPM1A, RBX1, CD59, BEND4, DCP2, KPNB1, PHLDB1, MKRN3, RBFOX1, SLC38A2, MYL3, MGAT1, MED31, CTBP2, HYDIN, SREBF2, CEP97, CEP44, MDN1, SMARCA2, SLC39A8, PPP1R15B, TCEA1, FCHSD2, UNC13C, LRP11, DCTN3, TAF3, STX6, PDPN, ELMO1, BRD4, DBNDD2, MTMR6, ZC3H14, PDLIM7, TMBIM6, RALBP1, GARRE1, UBAC2, LGALSL, CCDC12, NTRK2, BDH1, ATRX, SMAD3, ZNF142, SUPT3H, AHI1, MCM4, SOBP, STK17A, NELL2, PRG4, U2SURP, PAFAH2, TFAM, GNRH1, ZNF483, NIPBL, CSF1R, TTC17, LCLAT1, BDKRB2, JMJD1C, NMNAT3, FGD2, ADAM19, CPQ, NOSTRIN, PIGC, LHPP, SUMO2, GLRX, KIF1B, NUP37, DMAC2L, ACP6, NFE2L1, LY75, CDKL1, ALPK2, HTR2A, USP5, DPP6, NIPA2, ARAF, ZC3H7A, NLRP2, GRB7, UNC50, FBXO4, HK1, MXRA8, CDH19, RGL1, EWSR1, NUCKS1, PDE5A, SLC25A22, TRAPPC6B, ABCC3, RIMS3, SH3D19, ATAD1, UBE3D, TNKS, PWP2, FNDC4, ERLIN2, HS3ST3B1, CSNK1G1, SYPL1, MMP17, PARD3B, RAB39B, FUBP1, BAG3, FAT3, MAP3K14, CCDC32, FHL3, PCBP3, ARPC3, ZNF566, TBC1D23, XPOT, ZNF197, MEF2A, SPART, PRKCH, MRPL18, TSPAN12, PPP2R1B, TTLL3, CTSA, LPP, CDH17, DYNLL2, SUSD3, ANKRD52, POLR2L, RGS4, DUSP2, RORA, EXOSC5, BLTP3B, EXOSC3, BACH1, SENP7, YARS1, ZNF85, VCF2, GABPA, RBM18, PCGF5, KIF14, CLN8, IGF2, SLC11A2, NT5C2, BABAM2, GMIP, AGFG1, UBP1, GTF2H3, TNIP2, AMMECR1L, NEK1, IL10RB, SPOP, RBM25, ZNF605, ZNF107, MFAP3, DIO1, PALM, MOSPD2, IRF2BP2, ABLIM3, GHRH, ABCB10, VWA3B, CLTCL1, DDX5, USP47, MPO, FTH1, USP54, RECQL4, SLC15A2, AKAP13, WASHC3, ATP2B4, UTP15, RBM41, CDCA8, TFB1M, TXNDC5, TCF12, PDGFB, SLC7A1, SNX13, CLPX, LRRC46, TRD, OTULINL, MACROH2A2, SAP30L, POSTN, NFYB, NR3C1, ANGPTL7, ZNF343, TSC22D3, PRKAR2B, SYK, CNTNAP2, CLCN3, TMUB2, CYP3A7, HDHD2, ZNF22, RUMY3, SNAPC3, ANP32E, TLCD4, NLGN2, SEH1L, EBNA1BP2, TMT1A, DNASE1L1, CHMP1B, SMARCD1, RHOA, NCAM1, GNAT1, ASNS, COL24A1, SLCO1C1, ATP5ME, ITGA7, PPIH, DNHD1, TDRD9, SLC35F1, EGR4, PARP6, MAF1, GPANK1, SH3BP5, FBXL17, DLD, UBL4A, POU5F1, SERINC3, MYEF2, TM9SF1, CBX6, OMA1, DHFR, NUDC, AHCYL1, ASCC2, PARD3, SLC25A21, MAP4K5, TMEM185A, FABP3, NSMAF, ELK4, SLC39A9, ZNF93, INHBB, ZNF621, TFRC, USP9X, DCAF10, TRIM26, ALG10, SETD6, CACNA1C, FHIP2A, VARS1, AHNAK, LHB, PRRG4, NFIB, RRBP1, MTIF2, XYLT1, SENP5, GRK5, PSMD9, CHST10, GPATCH2, SND1, RCHY1, SIGMAR1, POU6F1, SLBP, PSMD13, GMFG, FBLN1, NFATC4, GOSR1, GTF2A2, NDRG2, RPL24, SFXN4, CRYZ, BATF, BMI1, CSNK1A1, EXOSC4, OSGEP, LTC4S, PRPF40A, CAD, ZNF585A, TMSB4X, AOAH, ENTPD5, ENPEP, LDB3, RAB3IP, KL, RUBCN, HTR2C, NUDCD2, TYW3, HECTD1, SMARCAL1, RAB36, KIF13A, ETV6, FDPS, CBR1, IMMT, TJP2, RASGRF1, SMG6, OLR1, CD69, ATP6V1G1, CCDC74A, CHL1, TRAF1, JMY, RCC2, LCOR, CELA2A, PTAR1, TEAD3, TBX22, SAMD13, DNAAF11, PHB1, TLK1, IL12RB2, CHD1, SLIT3, RABGAP1, CDKN2AIP, IARS2, PMM2, THOC1, OFD1, EPAS1, MOB3B, ASPHD2, IL4R, BCL2, NEGR1, TFCP2, SIAH1, P3H2, FCF1, OAS2, TNC, INPP5J, CACNA1E, RPRD1A, GZF1, MT1F, RTN3, EPHX1, TRPV6, SERINC5, IGLL1, ZDHHC21, GLRX2, PHTF1, FABP5, PTBP3, EIF4EBP1, RAD21, PKN1, NHP2, SESN2, CALML3, NPDC1, TRUB2, DHX9, SPATS1, UCHL1, BPTF, MNAT1, ATXN7, ACAA1, SLC44A2, SINHCAF, KLHL18, ST7L, NRG2, HNRNPH1, DDIT4, RUNDC1, SLC2A4RG, DOCK11, MND1, HLA-DRB5, DOLPP1, SLC18A2, FLT1, DNM1, SPRY4, HMGA2, BEX2, PARP8, MAP7D3, S100A8, BRWD1, DHCR24, REXO2, KIF3B, KDM4C, CLIP3, SARNP, SCN8A, PDCD2L, EHD1, ARID4B, LIFR, HOXB6, SPRY1, OSBPL2, NEMF, REL, ERLIN1, ATG2B, ZIC1, ATR, ALDOC, SEC14L2, IQCH, ZNF507, ACACA, PPP1CA, GPBP1L1, MAP1B, ISLR2, SHE, CSDE1, LEAP2, LGTN, ADGRE1, C1QA, CDK12, PDE4D, RUVBL1, RCBTB1, ZNF138, KCMF1, SP110, ALOX5AP, RASSF2, ADCY1, BAIAP2, NUDT14, GADD45B, LAMA1, PPHLN1, AZI2, BTK, NCOR1, LBP, EIF1B, B3GALT6, ATXN2, NARF, UGT2B7, ASXL2, TBCEL, HUWE1, IL13RA1, ZDHHC18, PPARA, ANAPC10, GPD2, ACVR1B, CBFB, SSR1, ZKSCAN8, MUC7, PAWR, NEFL, PEBP4, ID3, FBXW10, ZNF83, TNFSF13B, ENDOD1, DGUOK, CEP57, TANGO6, TNRC6A, ITPRIPL1, CD79B, ERI3, ZMYM2, MTAP, SLC7A5, ARHGAP12, MEF2C, TBC1D5, ABCB8, TNKS2, ITSN2, DCUN1D1, ANGEL2, CIAO3, AKAP8L, GGPS1, RICTOR, GNB5, MYCBP, ALDOB, NCK1, GNPAT, ELF2, IL6ST, AMMECR1, CS, EBF1, CCNY, RBM42, FRY, LAMA2, ZXDC, TIGD2, PRR13, FCGR2A, PDIA4, FGL2, ATP2B1, IGSF22, ASAP1, PDS5A, ERO1A, TUBE1, NFATC1, LNPEP, TMC1, IRF9, SNAP91, DYNC2I2, UXS1, RPS6KA3, SIRT5, LPGAT1, PARD6B, EPB41L4B, MED13, TRPM7, LACTB, GCHFR, FAM111A, KIDINS220, CYYR1, YBX2, BACE1, TMEM127, AZGP1, DNAJC15, HMGB1, BTBD16, PDE6D, GBP5, DYRK1A, LRRC40, CD70, L3MBTL4, WNT11, FBXW2, ERCC1, MTF2, RBM15, ARHGDIB, HMGCS1, EXOC6B, CLNS1A, STX16, SLC13A3, HEMGN, PPIG, LPAR3, PUDP, RIMBP2, COBLL1, TTC3, SDF2, CCDC40, TUT4, UFL1, RBM4, ATP8B1, COX6B1, RBMS2, FBXO41, FANCL, LSM8, HNRNPA0, TBL1X, ARID3B, UBR4, SUN1, POT1, FBXO10, PER2, ZMAT5, PAIP1, ZNF410, MSC, DIMT1, VAMP3, ANKRD6, RBBP8, ZFX, WIF1, AKAP10, ZDHHC7, EIF3B, RECQL5, FLI1, SLC35E3, MDM4, PIK3R1, RAP1B, PCTP, RBPJ, COL17A1, PPP1R7, HM13, ROCK1, SET, SPAG1, SCAMP5, PSAT1, RAD50, PAFAH1B3, PLG, CCDC106, MEAK7, DEPDC7, DOCK6, STXBP5L, LZIC, MYO9A, TCEAL2, ZNF740, ZBTB7B, WAPL, DNAJC27, YIF1A, ALDH18A1, GRM3, BRD3, RNF103, WAC, KRT16, NAA15, SGPP2, CRYZL1, PFDN6, UBE2D3, DAAM1, ZNF146, ZNF561, MMP10, YAF2, KPNA1, BUD31, USP15, ATF1, FBXO46, JOSD1, RIOX2, NRSN1, PLCXD1, MCM5, TMX1, ENC1, GLRX5, AKT3, APBB2, FUZ, UPP2, PSMG2, SELPLG, ATF7IP, LRRIQ1, WNK3, TCERG1, G2E3, POP7, ATP1A1, MEF2B, MTX3, PIBF1, CCDC91, EMB, TRAM2, FCGR3A, MAP4K2, UBASH3A, ARAP3, RXRA, CA12, OSBP2, ARMC2, PTPRK, BRAF, CTDSPL2, CDC73, NOTCH1, PEX5L, PGK1, KRT15, CEP290, HEMK2, CNTN5, USO1, ESYT1, NHERF4, PGGT1B, AMACR, GMDS, FCHO2, SLTM, ZER1, BAIAP2L1, BNIP2, YY1, PMEPA1, DNAJB1, USP24, PPM1F, CDC37, CGGBP1, RGPD1, SCML2, PPP2R5E, RPAP2, AGO4, RPL9, PTPN2, CLSTN3, EXOSC8, EXOC4, EML5, BLCAP, PALMD, ACAP3, MCTP2, CX3CR1, MARCHF10, FMO5, RASGRF2, RALGAPB, ZNF280D, CDCA2, CEP95, MAFB, PRRX2, MARCHF3, CTSB, DLC1, SPATA3, CAB39L, RBP3, SNX3, ICAM2, ST8SIA5, ERBIN, GSPT1, HLA-DOB, NSD1, OTULIN, GATM, TUBB4B, EFHD1, SIK2, CLIC4, MTCP1, DCP1A, AGPAT2, NPAS2, PRKCI, NME1, EML4, ACLY, CFLAR, SF3B1, GMEB1, WIPI2, PIWIL1, RIOK3, AKAP1, NNAT, ENSA, FAM76B, TMEM108, MYL4, JAG2, UBL5, UBE2O, H2AB3, DHRS7C, SLC9B1, PDZRN3, CDIPT, ACTL7B, YTHDC2, NIN, ZBTB10, TBC1D9B, PCLAF, RP9, SIPA1L1, DSG3, NAV3, LSP1, NSUN4, IDE, FBXO8, FAM234A, TGFB1I1, TBKBP1, CCDC102B, RNF180, MAP1LC3B, XRN1, IARS1, CACYBP, BAZ2B, GIPC1, TYR, ZNF277, DRAM2, NUP155, DSP, GUCY1A1, RIN2, CIBAR1, SLC6A6, CCSER2, CHRNA10, COMMD9, PID1, CLIC1, MSH3, INSIG2, RPS6KB1, ARMC1, MIER1, EVI2A, ATP13A3, SNX6, RNF14, NDRG1, DEK, NPC1, ZFP82, MYO15B, APOD, NAA38, SMC3, MRPL42, PIN4, PDIA3, SRFBP1, GNAI3, SOCS4, HSPB7, TRIM44, ARMC3, HSPA8, DEFA4, SLC3A2, EIF1AX, CAPN12, MVK, MASP2, POLR2C, NAALADL2, TMEM68, ZNF532, GYPE, LRP1, VPS13B, E2F4, MST1, E2F1, SLC34A2, GOT1, TUBB2A, DNAJC4, IL7, HECTD2, KIF21A, EXOC2, CAPN1, ROBO1, LDB2, LRP6, GRHL3, PHF20L1, ZNF528, CTCF, ABHD6, ZBTB35, STAT3, ABCG5, UBE2E1, TFDP3, PLEKHG1, MSI1, TMEM270, PACSIN1, SLC75A1, NAP1L3, PRR3, ITGA3, MORF4L2, NCF4, SNX9, NTN1, POLR3B, DAXX, SNX25, GMPR, SENP8, BBX, WDFY1, SETDB2, TRPA1, ELOVL6, SART1, MYL6B, SLC9A8, PDE8A, CELF4, HAX1, BID, RAB7B, EPHA1, PRICKLE4, LIN54, BCAT1, IFITM1, MS4A6A, ALAS2, LYPLA2, AMN1, ZC3H11A, CDC34, LSM5, RALGAPA1, USP38, SH2D5, TCEAL7, TAF2, RAB21, CAMK2G, MMGT1, RAB9B, PARP4, UBE2Z, AOC2, PRPF18, PHC1, MAP2K2, COPS5, SENP2, RPL27A, KSR1, CYP1B1, FUT8, ARL6IP6, PKD1L1, ACSL4, ATP11B, SMNDC1, ERCC2, ST7, SLC7A11, MYL9, EPC1, PTGS1, CMTM4, ADD3, TMEM132D, ATXN1, AARS1, HYCC1, ALDOA, EPHA5, SGCD, COMMD2, CDK7, FTSJ3, EIF4EBP2, ACAP2, DPYD, IL6R, TBC1D3B, NCBP2, ZNF544, DRC8, CDC14A, CSGALNACT2, SLC25A17, SKAP1, UBE4B, CDK14, VAT1, SAR1B, NFIC, SLC25A23, BCAS3, ADK, ZNF595, NAXE, SPRED1, MMP28, TMF1, FGF7, DCBLD2, REPS1, ENOX2, USP1, GRTP1, YME1L1, DNAAF5, NEDD4L, CITED2, CREB3L2, MSMO1, CTSD, SCAF8, ZFYVE27, OLFML2A, MPHOSPH9, ARIH1, CEBPG, CD2AP, RAP2A, HNRNPU, DYNC1I1, SLC6A8, QSER1, WSCD2, FBXL3, PARP14, NDUFS5, PKP4, ZNF765, DHX36, LDLR, PHF21A, ZNF75A, HADH, WWC2, SLC12A6, CORO1A, H1-0, PTN, RBSN, CAMSAP1, DHRS12, ZNF253, TBXA2R, ZNF644, LSM7, EFEMP1, ARMC10, AGO2, SEMA5B, TTC7B, JCAD, UGGT2, ADM, VPS37C, CHMP2A, SYCP3, ANKH, IFIT2, MCOLN3, ZMAT1, SFT2D1, LMOD3, TNFRSF10D, GALNT1, ENPP3, UBE3A, POC1B, KDELR2, SLC37A2, MAPRE3, ANK3, ST6GALNAC5, PAX2, ZNF251, ULK4, ECHDC1, NUB1, MYH11, CHAF1B, IPO5, CENPL, ERVW-1, CYP2J2, RFX4, HOXA13, MYL6, TCF3, APTX, AMDHD1, UQCRQ, PRKCE, PLK2, VTCN1, ZMYM6, NFYA, UCHL5, WDR48, LIMD2, RAB11FIP4, SHC1, TSFM, YIPF4, TES, SLC38A6, ANKRD39, FBXO3, BCL2L2, TMCC1, FARP1, DLK1, CDCP2, IL22RA1, GRIA1, TRMT10B, HSPB2, ASS1, ELF3, MCU, ME3, APEH, SMC4, NME2, TTLL5, GFM2, YEATS4, UBE2R2, ABHD5, ZCCHC14, IRS1, LRCH1, FST, KIF2A, HDAC1, ANKDD1A, TGDS, PATJ, TRPS1, DIAPH2, HFE, SLC35A3, CADM1, VPS45, RERE, RDH5, PRKAG2, BTF3L4, POLR3C, NNT, ASPH, AIG1, KRABD5, GEMIN5, MEA1, CCT4, NBN, SOD1, MED16, ATP5F1E, FAM53B, RFX7, SNX15, RCC1, BCAP29, ZNF608, NDUFC1, ANXA1, B3GNT2, HCFC2, LMTK2, RUSC2, PRPSAP2, GSS, NUDT4B, MRPS18B, PPP2R3C, KHDRBS1, UFC1, CEP350, MAPK10, FOXO1, FOXF2, DOK6, TRIM67, NAA50, CDC42EP1, THAP1, TNFSF9, ASF1A, TLN1, MAP2K1, ELOVL7, CREB5, SLC38A1, NXF3, KRAS, NDUFS6, PIK3C2G, RNF6, RBM10, ATF5, TMSB4Y, WDR31, RBBP6, CCT5, PPP2R5C, MORN1, LINGO1, MGMT, TLK2, AGAP2, PCDHB5, ARID1A, PGD, USP34, ATF3, PTPRG, MLH3, ZNF43, DUSP7, F13A1, GNAI2, VPS26C, MVD, KRT10, STX17, DUSP3, LDB1, NOVA1, CTF1, AEBP1, GRIN1, NDUFS2, SLC6A1, EID2B, LYG1, RBM12B, PSKH1, DTNB, PABIR3, SAFB2, GTPBP1, ZSCAN21, HNRNPA2B1, TMEM128, TRHDE, KYAT3, CCDC191, ZNF519, ING4, SLC16A7, PPFIBP1, MLLT3, NMI, SLX1B, ADAMTS3, HS3ST2, TESK1, CCDC88C, ZNF594, EIF1, STARD3NL, NCOA1, DICER1, PITPNC1, CNTNAP5, BMPR1A, PTAFR, SCD, KCNIP2, SLC2A13, PDCD4, NANP, EIF2B3, LARGE1, PPP6R3, GCGR, SNURF, PRUNE1, TRRAP, SMAD2, RAB4B, RELN, PCDH1, PIGY, AMPD3, NUDT11, TSLIG3A, POMP, ERN2, EBP, SERINC1, MERTK, COL6A2, PILRA, DYNC2LI1, PTP4A1, DDB1, ATP11A, NUCB1, LAMP1, CNGB1, FYB1, DOCK1, GPATCH8, HDHD5, GTF3C6, IGFL1, ITPR1, PTGER3, RTN4, WNT4, RNF40, RPN1, HERC2, CAMK2D, P2RX3, MYO1F, PLCB1, SLC5A12, MOSPD1, QKI, HSPH1, SEC22C, TUBA4A, NLK, NEK2, MAP1LC3A, CGRRF1, SUOX, SLC35D2, CNEP1R1, CEP170, TKT, EGLN3, FKBP10, DDX51, UBXN2A, GTPBP2, PPP4C, WASF2, CAP2, OTUD4, MAP3K5, ZBTB32, VCL, THAP12, MAPRE2, DPH3, CREBBP, RC3H1, ABCC5, RPH3A, SEC31A, STRN3, NDP, GSK3B, NUP93, CLVS1, VPS13C, PDE3B, SCPEP1, SIRT1, POLE, ZNF326, WARS2, EPC2, ZNF516, CCNE1, ZNF148, THUMPD1, GPR19, PRRX1, ADAM28, MID1IP1, GPHN, CKAP2, N4BP2L1, SLC36A3, MYO1D, SPPL2A, PMM1, MBD2, SRSF9, ASNSD1, DIDO1, RARS2, CGN, VAPA, GNA13, RSBN1, AMPD1, ANKRA2, SERINC2, GSTA2, MBP, PFKP, GRK3, TOR1A, SPECC1, ICA1L, ZC3H8, ZNF800, UFM1, LMBRD2, RAB30, MRPS22, FECH, CTSH, STK40, STXBP3, DUS4L, CA8, GPR34, PCBP2, SLC25A3, HMGN3, MGAT4A, UPF2, MCCC1, FCGBP, ARAP2, SENP1, KYAT1, IFRD1, EIPR1, GNPTAB, ARID4A, IFT74, MKI67, PCP2, PDIA5, NR1D2, FANK1, ZDHHC1, MAP3K2, PSIP1, RAB8B, ERI2, ATAD2B, MTERF1, IL32, CNBP, STRBP, ZFPM1, CEP41, GLRB, DGCR6L, PSG6, FAF1, CTNNBL1, PCSK6, LY6E, SHMT2, CCDC50, OGN, GK, CD99L2, STIP1, LYAR, KLHL2, PLAC8, ATP5MF, CSPP1, BOD1L1, ZNF143, PITRM1, CRYBG2, ZSCAN29, CAPS2, CDC27, ABL2, MKLN1, UBE2E2, HOXB2, TMEM135, TIAM2, KTN1, SLC25A31, IL7R, PAPPA, DHX30, CDC6, ZNF737, PCK2, GALNT2, FXYD2, USP25, GDI2, HNRNPC, MFAP3L, THAP10, AGGF1, TRMT13, SMURF2, MAPK8, PITPNB, RRP12, DBNL, KNL1, ZNF510, RC3H2, SLC39A11, GRSF1, MED19, PUM2, LNP1, KBTBD2, GAS6, NKD2, SEC16A, VPS4B, GPALPP1, EFNA5, TNFRSF1B, POLE4, BLVRA, SLC30A1, OLIG2, GNG2, TMED9, WDR41, PLA2G12A, HSPA12B, MEIS1, TRA2B, UBL3, PPIB, NAMPT, GNB1, PCDHA6, LIPE, ZNF84, CSTF3, TENT5C, FPGT, PPP2CB, EIF5, FOSB, ZNF668, TTF2, LY9, UBE3B, KIF26B, CRHBP, APRT, TRMT10A, OLIG1, MAGEA4, FRZB, DCUN1D4, SMG1, CHCHD5, RPP30, UBE2B, DVL3, ANKRD29, IMPDH1, MICAL2, STX1A, UBA52, ZNF518A, AFF1, LMAN2L, ARL6IP1, WARS1, RAB11A, SH3BGRL3, TFDP2, CHD4, CCNH, KLF7, SLC25A1, ZNF496, OSGIN2, PLPP6, CDC14B, MGP, KMT5B, THBS3, MMUT, ARHGAP1, KLHL9, TNPO1, ANP32B, PHKG1, NRCAM, ADO, NEK7, NSRP1, CADPS, ERBB3, FN1, ATP8A1, CALR, AP1S2, UBE2K, RB1CC1, SLC3A1, STK39, MAP3K20, NKX2-5, ITGAV, NDUFV1, WTAP, ZNF32, VEZF1, TBX3, SGPL1, KLHL26, KMT2C, OSBP, JAKMIP1, EGFR, MSRA, PARP11, SEPSECS, PUF60, PRDX3, TRUB1, BIN3, NOC3L, GPM6A, PTPN9
